Source: Rummagene, which extracts columns of genes from supplementary tables. Genes are given as human symbols even where the study used another organism, and not in the table's order.

Genes (36): ACTA1, ACTG1, AHSG, ALB, APOA1, CKB, CLU, COL11A1, COL11A2, COL2A1, COL3A1, COL6A1, DDAH1, DSG1, EEF1D, ENO1, FKBP10, HAPLN1, HSPA1A, MELTF, MFGE8, MMP1, NDUFS1, PDIA3, PGAM4, PNP, POTEJ, PSMB3, RTRAF, SERPINA1, SERPINF1, SPARC, TGFBI, TPT1, VCP, VIM
Column: 12864_2013_6649_MOESM1_ESM.xls-Table_1-Unnamed_2
Caption: Among the 33 foals, **1**  Additional file 1: Table S1: Differentially expressed proteins in cartilage. Table S2. Differentially expressed proteins in bone. Table S3. List of foals examined to be included in the study. S2 Cartilage annotations. GO annotation of differentially expressed proteins in cartilage (list and pie chart); S3 Bone annotations. GO annotation of differentially expressed proteins in bone (list and pie chart); S4 microCT. Results of μCt studies; Picture P1. localization of the explants collected on the femoral trochlea for each foal. (XLS 316 KB)

Genes (32): ACTA1, ACTG1, AHSG, ALB, APOA1, CKB, CLU, COL11A1, COL11A2, COL2A1, COL3A1, COL6A1, DDAH1, DSG1, EEF1D, ENO1, FKBP10, HAPLN1, MELTF, MFGE8, MMP1, NDUFS1, PDIA3, PGAM4, RTRAF, SERPINA1, SERPINF1, SPARC, TGFBI, TPT1, VCP, VIM
Column: 12864_2013_6649_MOESM1_ESM.xls-S2_Cartilage_Annotations-Unnamed_2

Genes (40): ACTA1, ACTG1, ACTN1, ACTN4, AHSG, ALB, APOA1, ARHGDIB, ATIC, ATP6V1A, AZGP1, C4BPA, CA1, CKB, CLU, COL1A1, COL2A1, DSP, F2, FETUB, FGB, FGG, HP, HPX, JUP, MELTF, MTAP, MVP, POTEJ, PRDX2, PSME2, SERPINA1, SERPING1, SPARC, TALDO1, TF, TGFBI, TTC38, VCP, VIM
Column: 12864_2013_6649_MOESM1_ESM.xls-Table_2-Unnamed_2

Genes (30): ACTA1, ACTG1, ACTN1, ACTN4, AHSG, ALB, APOA1, ARHGDIB, AZGP1, C4BPA, CKB, CLU, COL1A1, COL2A1, DSP, F2, FETUB, FGB, FGG, HPX, JUP, MELTF, PRDX2, SERPINA1, SERPING1, SPARC, TF, TGFBI, VCP, VIM
Column: 12864_2013_6649_MOESM1_ESM.xls-S3_Bone_Annotations-Unnamed_2

Paper: PMC4233069
